Paper: PMC6861210
Gene lists read by software from the paper's tables and supplementary files (Rummagene). Names were converted to human gene symbols, whatever the organism studied; row order is not kept.

Column: fonc-09-01212.nxml--Gene_symbol
Caption: signature genes based on the smallest values for the negative log-likelihood and AIC statistics (**Table 2**)  Prognostic gene signature selection based on a robust likelihood-based survival modelSOX9LRRC32CECR1MS4A4AC5AR1DCNIGFBP7LGALS1LLGL2PLXDC2MS4A7TCN2CTSLFAM136AMSN
Genes (15): CTSL, LGALS1, MS4A4A, DCN, LRRC32, PLXDC2, TIMCC, SOX9, ADA2, IGFBP7, C5AR1, MS4A7, TCN2, LLGL2, MSN

Column: Table_1.XLS-signaturesGenes-StromalSignature
Caption: Each signature used for the current estimation contained all of the 141 genes proposed (**Supplementary Table 1**)  Gene signatures for stromal and immune score estimation  Click here for additional data file
Genes (141): DIO2, ASPN, FAP, CXCL12, TLR2, F13A1, IL18R1, ATP8B4, RGS4, MFAP5, COL10A1, CLEC7A, LY86, TLR7, C3AR1, ADGRA2, EMCN, PRKG1, OLFML1, VSIG4, COMP, SP140, TFEC, CD248, EDNRA, COL14A1, C1QB, SPON2, ERG, SPON1, ARHGAP28, DCN, PAPPA, ECM2, SERPING1, IL1B, TCF21, C1QA, RARRES2, SGCD, EGFL6, RASGRP3, APBB1IP, WNT2, NME8, KCNJ8, COL15A1, ENPP2, KDR, ENPEP, SAMSN1, FOXF1, FPR1, AOC3, CD200, CH25H, CD163, PDE2A, MXRA5, SIGLEC1, PLXDC1, HDC, GIMAP5, CD14, GREM1, SH2D1A, FASLG, TRAT1, COL5A3, LRRC32, ZEB2, CD93, HGF, TNFSF4, COL1A2, BGN, HEPH, IGF1, CDH5, OLFML2B, MSR1, COL6A3, FMO1, NOX4, SCUBE2, TNN, CXCL14, PCDH12, MS4A6A, CD86, COL3A1, BTK, DDR2, PIK3R5, CILP, ACTG2, MMP3, TENM4, CCR1, PTGER3, ADAM12, EDIL3, FBLN2, PDGFRB, ZNF423, PLXNC1, ISLR, AIF1, ZFPM2, CD33, ITIH3, COL8A2, SULF1, ITGAM, RSAD2, LMOD1, THBS2, CCN4, PLPPR4, VCAM1, LRRC15, IGSF6, LUM, ITM2A, SFRP4, PTGIS, MS4A4A, LDB2, ITIH5, ABCA6, MAF, RAMP3, CSF1R, FCGR2B, COX7A1, FRZB, ADAMTS5, ITGBL1, FCGR2A, CXCL9, RUNX1T1

Column: Table_1.XLS-signaturesGenes-ImmuneSignature
Genes (141): NCF4, CLEC2B, GZMB, TPST2, ADCY7, LCK, ARHGDIB, MSN, ZAP70, S100A8, PTPRC, KLRB1, GMIP, CD27, CSTA, BIN2, CD302, PTGER4, FGR, ARHGEF6, LPXN, RNASE6, HLA-E, FCER1G, LYZ, MICAL1, ITGA4, GZMH, CST7, CCDC69, CD2, TCIRG1, LGALS9, HLA-DPA1, PLEK, IL2RB, LAIR1, GLRX, GIMAP4, EVI2B, LAPTM5, CD53, BCL2A1, LTB, GZMK, FGL2, HLA-B, HCK, HLA-DPB1, SRGN, IRF8, TPP1, CD300A, SH2B3, DOCK2, GNLY, RASSF2, GBP2, P2RY14, LSP1, PRF1, CD48, IL2RG, MYO1F, RGS1, ITGAL, MNDA, CCR7, HLA-F, IL18RAP, NCF2, VAV1, EMP3, SELPLG, TNFAIP3, IL4R, SAMHD1, NCKAP1L, MFSD1, NKG7, IFI30, CYBB, CD37, PTPRCAP, LY96, TAP1, SLA, PTPRE, WIPF1, HCLS1, ADAM8, CD74, FYB1, CD247, KLRK1, LST1, CORO1A, RHOH, CD52, SELL, LILRB2, VNN2, CLEC4A, AOAH, GIMAP6, PVRIG, RABGAP1L, GPR65, IL7R, HLA-G, TRAF3IP3, CD3D, LILRB1, LCP2, ITGB2, CASP1, CCL5, NFKBIA, PSTPIP1, IL10RA, HLA-DMA, CTSS, MAFB, CD69, IKZF1, GMFG, FLI1, IL32, HLA-DRA, ALOX5AP, TGFB1, RAC2, PTGER2, TYROBP, GBP1, RHOG, ITK, TNFRSF1B, RAB27A, S100A9, ARHGAP15
